Paper: PMC5873274
Source: Rummagene, which extracts columns of genes from supplementary tables. Genes are given as human symbols even where the study used another organism, and not in the table's order.

Column: JOR-36-138-s003.docx-0-Top_50_up_regulated_genes_2
Caption: File S3. Top 50 genes that were up‐regulated or down‐regulated in Great Danes compared with Miniature Poodles  Click here for additional data file
Genes (50): CHRDL2, FBLN7, TYSND1, CASR, UCMA, NGEF, PMP22, ST8SIA6, FKBP9, COL11A2, DRP2, COMP, SERINC5, SAMD4A, STEAP2, STK39, EYS, HAPLN3, NKX3-2, SLC17A8, GMEB1, PAPSS2, PPIF, CHRNB3, TFPI2, TSPAN13, ME1, SLC1A1, SOX9, BPNT2, HAS2, LYRM7, PRELP, PGAM4, COL9A2, ADM, PCOLCE2, PLCXD2, IL17B, PLD3, SMPD3, PLA2G10, SCRG1, WNK4, PPT2, CAPS, SQLE, P3H2, BNIP3, CLXN

Column: JOR-36-138-s003.docx-1-Top_50_down_regulated_genes_2
Caption: File S3. Top 50 genes that were up‐regulated or down‐regulated in Great Danes compared with Miniature Poodles  Click here for additional data file
Genes (46): TTN, S100A12, MINDY1, LMOD3, PLAC8, MGST1, DNTT, S100A8, S100A9, KLHL41, SCN2A, CIDEA, TRDN, PLEKHG6, TNNT1, SERPINB10, MYBPC1, FECH, C19orf12, SRGN, HEMGN, PDLIM3, PPP1CA, CCDC33, SLC12A6, CFB, BACH2, LTF, CKM, MYOZ1, PDIA2, NISCH, MYL1, ASPN, CAMP, MYL2, MYH1, PLBD1, LYZ, CALCR, CSRP3, MYL11, PAX5, HBG2, SFRP4, NKX6-3

Column: JOR-36-138-s001.docx-0-Supplementary_file_1_Primers_used_for_RT-qPCR
Caption: File S1. Primers used by RT‐PCR for the validation of the microarray and for assessment of the expression of osteogenic lineage related genes  Click here for additional data file
Genes (19): S100A9, ID1, ASPN, SFRP5, GAPDH, BMPR2, UCMA, COMP, TFPI2, S100A8, HAS2, PTH1R, IHH, SRGN, S100A12, GDF10, HPRT1, RPS19, SOX9
